Paper: PMC4546626
Gene lists read by software from the paper's tables and supplementary files (Rummagene). Names were converted to human gene symbols, whatever the organism studied; row order is not kept.

Column: ppat.1005120.s004.docx-0-Unnamed_0
Caption: were generally overexpressed in HTLV-1-transformed and ATL cell lines although there were several exceptions (**S1 Table**)  Quantification of the candidate genes in HTLV-1-infected cell lines.Each value was calculated by the delta delta Ct method using a resting HD sample as reference. N.D.: not detected.(DOCX)  Click here for additional data file
Genes (6): FGFR4, HIP1, IKZF2, IL36G, NEO1, NRXN3
